Paper: PMC8336885 (part 3 of 3)
Gene lists read by software from the paper's tables and supplementary files (Rummagene). Names were converted to human gene symbols, whatever the organism studied; row order is not kept.

Column: pone.0254205.s001.xlsx-TOV21G-hgnc_symbol
Genes (1556): FOXA1, NIBAN1, DPP7, ADGRE1, RGS5, SLC52A1, AXIN2, ETFDH, BCL11B, NTSR1, H2AC19, HHIPL2, PROB1, ZNF608, GPR17, ZC2HC1C, PRDM11, HSPB2, RIOX1, ST14, CRABP2, FXYD6, COMP, CDK12, SLFN11, EN2, LAPTM5, CLGN, CYYR1, MMRN2, FAHD2B, STK32A, KIF21B, PALLD, GATA2, BTBD8, ARHGAP29, COL13A1, DSCAML1, TP53INP1, WNT2B, CDH1, TRMT9B, DENND2A, IL1RAPL1, AAK1, SLC52A3, FBLIM1, MAL2, OLFM2, SLC16A7, ALDH1A1, DTX4, SPMIP5, BMERB1, PRPH, NKD1, NEURL1B, PDCD6, NYNRIN, CFAP96, H1-3, PCDHGB2, DLG4, SQOR, CILP2, MYCL, CXCL8, MAL, HHEX, ANKRD2, H2AC15, PPM1H, YBX1, PAPPA, FOXC2, SLC22A31, SLC15A3, TUBAL3, MSRA, FN1, SNCA, EGFL7, GPC4, MT1A, M1AP, HSD3B7, ATRNL1, SALL1, SPINT2, YOD1, MT-ND2, DNM3, MFAP2, SYTL2, CPM, ADAMTS16, FOXO6, IQCN, CLMN, NME4, KATNIP, PLCD4, CDKN2A, FGD3, SMARCA2, TMEM54, FLRT3, INHBA, BDNF, ASPNAT, CLDN6, CLCNKB, PREX2, RASGRF1, SAMD9, TRANK1, MX1, CHMP1B, MYO7A, STING1, TMEM98, BLVRA, PCSK9, SCARA3, EGLN3, TGFBRAP1, COXFA4L3, SCAND3, PRADC1, TNFRSF10D, PCSK5, TNFRSF10C, OTUB2, CCND3, ALPK3, MSX1, CXCL3, ACSL1, AOPEP, NINJ2, FOS, ANKRD37, TNFRSF11A, TLR3, CA8, HOXC4, ARRB1, COL16A1, PTPRE, CPEB4, ARHGEF37, ZHX2, RAB42, PDHA1, MERTK, ATP6V1E2, EPPK1, ECEL1, SV2A, CXXC5, TNFSF12, PLA1A, ZNF425, PLXDC2, NPAS1, GRB10, CHRNB1, SLC46A3, CNGA1, FGFBP1, LRG1, ARL4C, SDK1, FHOD3, DDX60L, AFTPH, LSAMP, CCPG1, SLC44A3, TCEAL2, PDLIM1, STOX1, C1QTNF1, PXDC1, NFAT5, TNFRSF11B, RCAN1, BCAM, KCNAB2, CCL2, TINAGL1, TM6SF1, ADA, MAP1A, FAM169A, FBLN7, CTHRC1, MGAT4C, TUB, HGFAC, SPTBN2, ZNF813, SLITRK5, DGCR6, GJB2, MAP3K5, KCNK15, FAM149A, ABCA5, ACSM3, SLC22A4, LITAF, RAB7B, FES, FHDC1, CYP27A1, QRICH2, CCDC7, WT1, GPR37, SKOR1, LAMB3, FAM20C, GSG1, RNF43, GPR68, CRYM, FMOD, KIAA0319, CTSO, KRT81, LIX1, ZNF610, OLFML2A, ANTXR2, UBA7, ARHGEF3, BMP4, FNDC4, RGS17, SLC5A3, GABRB3, KAT2B, CEP44, ATP10D, SULT1C2, SLC2A3, HMGA2, MCOLN2, MFAP3L, PHACTR2, THBS1, CCDC80, GEM, NFIA, DIP2C, TYMP, PLCXD2, ANKRD65, DMC1, KCNN2, LZTS1, SEPTIN4, SGK1, CEACAM19, SYNC, EDN1, MANEAL, SLC4A8, C15orf61, ZIC2, MNMIP1, ADGRV1, SCML1, VAX1, PRKCB, CPT1A, CTXN1, APOL6, PLEKHH2, RBM47, LDLR, TM4SF4, ADSS1, PLXNA3, SLC1A1, FAM184A, RHEX, DUSP6, IRF6, CALCRL, UNC13A, SGPP2, PARVB, TM7SF2, NUDT11, PLK2, FBLN1, TSPAN1, FBXL7, RELN, CLU, LOXL4, ACTC1, SLC16A14, MXRA8, GPX3, SRSF12, PIERCE2, COPZ2, PTGS1, SH2B3, PPP1R3C, CADPS2, NELL2, BHMT2, CAPG, EDN2, C2orf72, EVPL, GSTP1, NPW, GLT8D2, AGAP9, PNCK, LRP6, CERS1, TSPAN15, TNFSF9, HLA-DMA, OTX1, IL1R1, MACROD2, GSDME, LNPEP, NPAS2, PLPP3, GPC3, PDZD2, USH1C, LRATD2, FTH1, ALPK2, FGF5, GMDS, APLN, NEK11, NGEF, ARFGEF3, MMP7, LRRC4, CD33, FMNL1, STARD8, BGN, HLX, AK5, ANKRD34A, RNASEL, COL4A6, DMRTA2, SMOC1, FBXO8, RADIL, SRGN, APOC1, JDP2, BLACAT1, IGFBP3, NRG2, CPNE7, MYO1D, DHRS3, SPARC, GUCA1C, ZNF239, DLX2, NKAIN4, FGFR2, TTC39A, ADAP1, L1CAM, ICA1, RAB40B, EMILIN3, INAVA, CXCL1, FOXC1, INA, CPVL, DRC10, TCIM, CYS1, DCHS1, TLR6, DIRAS3, AEBP1, MSX2, STK32B, MKX, PRTG, ITPRIP, ASIC2, NLGN4X, IL18, FAM131A, TMC5, LAMA5, BCO2, RAP2B, OBSCN, PLA2G4A, UPK1B, SLC3A1, PCDHB11, HSPA12A, STC2, NSUN7, C1orf54, ZNF219, ANXA2R, TRPS1, PITPNM2, PGBD5, LOX, NPM2, MATN3, GABPB2, LDB2, FSTL3, LLGL2, NAV3, IFIT2, HOXD10, HOXC9, ADRB2, SEMA7A, LIMS2, RAP1GAP, IRAK3, MMP24, ROBO3, TFPI2, LPAR5, ZNF177, NYAP1, ISL2, TINAG, RNF152, TFAP2B, PROSER2, TNFSF15, LRRIQ1, UCHL1, ZFHX4, SYT11, NAV1, LRFN5, SPP1, SMPD1, SORBS1, EFCAB13, SH3TC1, OSBPL5, PNPLA3, SLC23A1, B4GALT4, CBR3, PTPRF, C14orf132, PEG10, SIM2, MFGE8, LMO7, LRRC32, UBE2L6, FLNC, VWA5A, DOC2B, TRNP1, ZC3HAV1L, RERG, ZNF853, PALM, DRC12, MESP1, LDHD, HAVCR1, CA14, EMP1, TAGLN, LRRC25, AKT3, BMPR1B, DCLK1, KIAA1549, EIF4E3, TTLL11, PHYHIPL, DLL1, PLAAT3, CP, FOXE1, PGM5, WNK3, BCAR3, KIAA1217, JUP, TMEFF2, PLEKHG3, PNMA6A, CREB3L1, PLPP2, PLEKHA2, MMP19, IL31RA, GOT1, MT-ATP8, RIMKLB, ADD2, CD82, FHIP1A, ARTN, C3orf18, KIF1A, MARCKSL1, NXNL2, LAMC2, CABCOCO1, EPB41L3, GIPC3, IRX4, ATP8B1, ME3, GDA, EPG5, ADARB1, SAMD13, TGFB2, WNK4, TLN2, POLR2A, CAMK4, MCAM, TFAP4, ARPC4-TTLL3, EFNA5, B3GNT9, PRSS35, HLF, ELL2, C1S, ZNF618, SLC6A16, TAF7L, LOXL1, PLPP1, NOS1AP, MMP11, RPRD1A, BNC1, APOL1, CAMK2B, PRRX2, PAG1, A4GALT, MPC1, KCND1, ANKRD62, TNFRSF25, DLX1, CA4, SFRP1, LYPD1, PCDHB3, GLDC, SYT14, ZNF469, SOWAHD, CYP24A1, TET1, PHEX, PCDHB14, NR4A2, ABLIM3, EPS8, C2CD4A, GOLT1A, APOBEC3D, HES7, MEI1, CKMT1A, FOXD1, PHLDB2, PLAC1, PPP2R2C, CEACAM1, NACAD, SEL1L3, IGFBP2, ANGPTL2, CHCHD10, TFAP2C, PITPNC1, RAB3IL1, RGS2, SLCO5A1, CLSTN2, CLDN2, IFI16, HOMER2, CPED1, KIAA0040, TMEM74, ADPRH, COL5A1, CATSPER1, UNC13C, IGF1R, LRRC75B, CFAP54, NOXA1, COL12A1, ELFN2, FAM86B2, SLC22A15, PRKAR1B, AK1, TUBB2B, RND3, GBX2, BCL11A, ZNF397, NAALADL2, SOCS6, ZNF215, MAPRE3, MYO1B, ANPEP, EMB, PKDCC, WNT10A, CKM, KCNIP3, HYKK, RYR1, CAMK1D, SLC38A2, PLAAT4, SLC18A3, SIPA1L2, CDK2AP2, CRACR2A, VANGL2, TNS1, CTSL, KPTN, ADAM8, GPBAR1, ZNF577, ZNF114, ASPH, RNF157, C8orf34, ADAMTS12, NBPF3, POU2F2, RYR3, SBSPON, SLC27A2, POSTN, INKA1, SRGAP3, ST3GAL5, C6orf132, SPX, ITGA1, CAMK2N1, EPB41L4A, SERPINA1, RADX, AQP11, NMNAT3, PITX3, HS3ST3A1, AGAP2, KCNK6, HUNK, RUNX2, MAP7, MYOZ3, NCOR2, HOXB9, PLCB1, TFDP2, FUT4, MAP6D1, ABCB1, HES1, ARHGAP24, ACSL5, CTF1, SLIT2, LRRK2, FILIP1L, ADAMTS5, TAMALIN, CHST10, ATOH8, RIBC2, SLCO3A1, COL5A2, NIPAL1, MLPH, AMMECR1, OSBPL1A, HOXD11, GNE, KLHL14, FBXO15, LAMA1, SLC16A6, DNAI4, TSPAN9, MXRA5, CORO7, PEPD, ARID5B, LTBP3, IAH1, PGF, CHRNA9, PRRT3, PLCL1, STC1, PCDHAC2, CYSRT1, CIART, PM20D2, EPHB2, NAV2, LBH, TMEM255A, MFAP5, ADAMTSL1, SOX2, DACT3, SHC3, NKX2-4, TERT, DSP, GATA3, DISC1, KANK3, MPP1, ANKRD1, PCLO, SAMD11, SLFNL1, GLIS1, HOXC6, MPP2, NUTM2E, COL1A1, SEC14L4, PLEKHG5, LYST, NKX6-1, MRAS, ZFHX3, SHISA9, GDF11, MROH8, RASGRP1, AHR, ANKRD18A, RESF1, FGFR1, MYBPC2, LRRK1, CBLB, ENPP4, SESN3, IFIH1, KITLG, CALHM2, ADGRG1, RNF144B, CORO2A, BCAS4, RAB19, ATAT1, KAZALD1, SPMAP2, ANG, SRCIN1, ISM1, ANXA3, PAK3, FEZ1, ST6GAL1, ETNK2, CDKN2C, DAPK1, PTPRM, DLX5, GAREM1, CXCL16, TMEM255B, BIRC7, NCALD, GJA1, IGFBP5, SCARF1, GNAL, SCD, ETV4, PRDM6, NBL1, ERVMER34-1, TLR4, CCN1, PLEKHB1, CCM2L, B3GNT4, CDS1, LRRC43, FAXC, TGFBR3, TRIM2, EFR3B, CD274, NCKAP5, TLX3, TAL1, BTN3A2, SNCG, KIRREL3, KRT19, FSTL1, FAM227A, IL1RAP, ZIC5, PLEKHA5, CDH5, SSC5D, ENHO, SACK1B, DPYD, CYP2B6, CLPB, NPTX1, SORL1, KCNJ2, MAML3, GADD45B, CDK17, PPM1L, OXTR, ACVRL1, ACBD3, BTG2, THBS2, ATF3, CCDC74B, CAND2, GGT1, SGCA, RNASE4, KLHL13, PLAG1, C1GALT1C1L, AXL, C1QL1, TENT5B, ZNF185, ADCY9, RHOD, DDN, STARD4, CYP27C1, CLEC11A, EPHA6, TRABD2B, CX3CL1, IGSF9, PLXND1, GAS6, CDH4, PSMB9, DAB2, RCN3, SP9, PPARGC1A, OSR2, MATN2, SULT2B1, CCDC71L, GRAMD1B, RTTN, ARSB, TCN2, CHAT, DNALI1, TMTC1, FOXF2, SIX3, TLL2, NFIB, KMO, ADAMTS4, TSPAN12, NEO1, PNMA1, ARHGAP6, CDKN2D, CPQ, FAM43A, C12orf56, TSPAN5, DNAH1, NEBL, CPNE4, PPP1R14C, KCNH3, ZNF391, GCH1, FOXP1, PRR36, IGFBP4, AMOTL1, CAPN3, ASB2, ITPRID2, EPHB6, FZD1, FYN, LAMC3, GALNT10, RORA, NDRG1, SLCO1A2, LPAR1, SLC38A11, ACADS, PCDHB10, PLEKHA6, CACNA2D4, STAT5B, SKP2, FAM184B, PRKCH, SHROOM2, CA2, FGFBP3, B4GALNT3, DPEP1, EDIL3, PCDH20, MIOX, EPHA4, CASZ1, EGFR, FAM124A, CNTN4, F2, FBLN2, FBN2, TOX3, SLC17A3, MEOX1, ARK2C, SKIDA1, SOX1, RRAGA, FGF11, PIANP, DDX60, DNAH2, MOK, GAD1, KCNJ14, PROX1, DENND2B, CIMAP1B, DSEL, SERINC5, ADRA1D, PTGDS, RAB17, GAB2, PTPRB, VWA7, WIPF1, COL8A1, KRT83, ADGRG2, KCNJ6, TCF21, PTX3, TRIM7, PDK4, IFIT1, GOLGA8R, DYNC2LI1, IQGAP2, KLF5, KRT7, MTSS1, QPCT, TFCP2L1, TSPAN18, RBFOX3, ANO5, ZMYND12, SLC47A1, AFF3, CYRIA, LAMC1, SLC4A11, SULT1A4, WNK2, COMMD8, FAM110B, DMBT1, SLC16A2, SSBP3, MYO15B, TRPV3, IL7, GALNT12, KRT18, CYBRD1, TM4SF19, FZD3, ZNF827, INPP4B, ZSWIM5, BTN3A1, ADAMTSL4, TMEM198, SH3PXD2B, GSDMB, BEX4, SLC8A1, SERPINA6, SACK1A, PROS1, EPB41L4B, CCDC91, MPDZ, TLE3, RNF122, LURAP1, LEPR, ADAMTS15, SLC34A2, DMRTA1, CARD9, RBMS3, ADM, CDCP1, TNNT2, LFNG, PLCB2, GYG2, NR2E1, ID4, ZEB2, ZNF232, RAPGEF5, GAREM2, CPEB1, LIPG, CXCL6, RNF150, DOCK3, MT-ND3, TTLL7, CHST11, CYTL1, COL26A1, ARHGEF9, HS6ST2, FIGN, MAP3K15, MALL, MT1F, EFEMP2, PTPN14, TFEB, CCDC184, HOXD13, DAGLA, CCDC74A, CKMT1B, CCN5, NUPR1, CLN5, KLHDC7B, CCL20, SHANK3, GALNT1, TSPOAP1, SLC4A4, CREB3L2, AMZ1, LPAR2, WDR91, TNFRSF6B, AK4, GPRC5B, PCDHGB6, HRNR, GALNT14, PPP4R4, ABCC2, GNG7, CFAP43, EXPH5, KCNS1, ITGB4, YPEL2, HTRA1, DLX4, H2AJ, DIPK1B, IGF2BP1, CRLF1, HCAR1, DOCK6, SINHCAF, PDE2A, MAPK10, ARHGEF4, XKR4, MAST4, MEIS1, MALT1, HOXB3, MCTP2, MID2, TMEM45A, FKBP5, DGKI, PITX1, ZBED2, KYNU, HPCAL1, RPS6KA2, PDGFB, BEAN1, DRC11, SLC22A3, SNN, MDK, PRICKLE1, TSPAN33, FLG, ARNT2, CD248, SLC2A5, AMPD3, STK17A, RGS4, TMEM121B, PCK1, ZSCAN18, MRC2, CCND2, MANSC1, RTN2, CGREF1, NEGR1, MCC, INSL4, PGGHG, PPARG, PCDHGB5, NMU, CLTRN, HOXC11, TSPEAR, SPNS2, FAM171A1, FBN1, BARX1, SORBS2, MYO10, SLC26A1, GPR50, MECOM, ARID3A, RNF217, ATP1B1, FGF18, GPR160, RORC, RDH10, SH3TC2, SBK1, KANSL1L, SLC25A21, SHANK2, LONRF2, MT-ND1, PDE3A, ZNF503, GRAMD2B, HOXD9, RGS9BP, ANKRD18B, CHSY3, FGD4, CASKIN1, DKK3, LMO4, ASIC1, TCF7, MYLK3, HSPB7, ATP6V1G2, SERPINF1, GRIN2C, MAP1B, RIMS1, IQCK, PIGY, PDE5A, GABRE, C1orf116, STON2, B3GNT5, GPNMB, BORCS8-MEF2B, CHRNE, PPARGC1B, TMEM184A, SCN3A, DNMT3A, CXCR4, RBPMS2, KCNE3, MICAL2, KCNG3, MPZL2, SPOCK1, C1R, GUCY1B1, ACOT4, DUSP4, AKAP7, ERRFI1, PLCH1, SYNE1, PRODH2, FLRT2, DMGDH, PBX1, PCDHB16, MOB3B, C1orf226, PICALM, TET3, RNF182, JHY, BHMT, MYO18A, FRMD3, OSBP2, SLIT3, RAB31, PPM1J, TNFSF12-TNFSF13, BAMBI, GPRIN3, PCDH1, SLC29A3, CA12, TNC, ISG15, JAG2, SOBP, FAT4, CRYBG2, ARRDC3, S1PR3, MT1G, THRB, NR3C1, CFD, ZNF233, IL6, IL15, CFB, SYT15, WTIP, GDAP1, ASCL5, IFIT3, MT-ND4L, SERPINE2, CPE, WSCD1, CARD11, EDA, LIN28A, GABRQ, CLMP, APLP1, MAPK15, BDKRB2, TENM3, WNT5A, CRYAB, SYT16, TMEM92, PRKD1, NRXN3, PDE1C, GNA15, ERBB4, TXK, MT-CO3, PANO1, MISP, DUSP10, RASSF5, CSRNP3, SLC30A4, AK7, ADAMTS7, SMIM30, ARSG, P3H2, SUCNR1, CRISPLD2, IGDCC4, GPER1, PARD3B, HAND2, HCN2, FUZ, HYAL1, HMGA1, FZD8, ASTN2, NOTCH3, CD37, F2R, FSD1, TSPAN11, PMEPA1, RBP7, MEST, SCN4B, KCNG1, MOXD1, PCP4, PRRG4, PCDHB13, GALNT13, NFE2L3, KRT86, BAZ2B, GDF1, FMN1, GRAP, ZNF585A, DNHD1, THSD1, INHBE, LCA5, TNFSF13, SLC43A1, CELF2, DOCK10, CYP2C18, TAOK3, ZNF280A, NLRP3, TPD52L1, SPAG1, DNAJC6, NDRG2, APC2, TRPC4, NRROS, C11orf52, ADRA2C, TNIK, CASTOR1, CHPF, VSTM2B, GREM1, SEMA3F, PRODH, RASEF, PRKN, SLC6A8, NREP, VSIR, GRPR, RASSF4, FRAS1, FOXQ1, EFNB2, CGNL1, CFAP47, LRIF1, LRPPRC, MYLIP, LYN, TLX2, ODAD2, TMEM52B, AHNAK2, MYL9, ATP1A3, LAMB4, ZBTB20, CLCN4, HAPLN4, HOXC10, VAV3, GCC2, IL17RD, NRCAM, ARSI, SDHAF3, NLRC5, ZMYND10, ESRP2, ATP9A, KIF7, SLC44A5, SLC19A3, ICAM2, KIF5C, ZDHHC23, PRDM8, GPR132, SUSD5, SPTB, PSORS1C1, BTN3A3, NOG, ITGB8, RHOU, AP1S2, SLFN12, EFHD1, ZNF433, GALNT6, RFTN1, EGR1, SH3BGRL2, ARHGAP26, PITX2, GLIPR2, SLC7A7, CNKSR1, UBE2E2, SPON2, CACNG8, TRIB2, GFRA1, LIPA, TGFA, RHOBTB3, ATP6V0A4, SMAGP, ASB4, NRIP1, TMEM86A, DUSP15, SNX10, TMEM163, HS3ST3B1, C5, HMOX1, CENPV, TMEM233, NPR1, NCMAP, NAGLU, MAMDC2, SEMA3A, PPP1R13B, TENM4, ADGRL2, COL17A1, BST2, FBXL13, GSTM4, PKHD1, PRSS56, DSE, MYH14, AKR1C3, SPINT1, ATP6V1D, NOVA2, CDH16, PAX2, LTBP2, NOSTRIN, PADI2, KCNK5, SDHA, NNT, BEX5, ADPGK, KCNJ15, NID2, C8orf88, ICOSLG, SPATS2L, SEPTIN6, CDKN2B, GPD1, MEIS3, ADCY5, BASP1, SNAP25, CERS4, SPOCK2, GAL3ST1, ANXA1, MPC2, PYGO1, MAP7D2, CFAP44, NRARP, SYBU, TP53I11, NFATC2, SGIP1, HMX3, CDA, XDH, TAGLN3, LMF1, ANK3, LAMA4, SOX13, GLI2, PDE4A, GFAP, ACP5, ZFP92, DLX6, CALD1, LRFN1, MBP

Column: pone.0254205.s001.xlsx-Organoids-Unnamed_0; pone.0254205.s001.xlsx-Organoids-Unnamed_2
Genes (47): COL2A1, LRP2, IGFBP6, IL33R, NOS1, NPIPB15, POU6F2, FABP6, AEBP1, HMCN1, MAP7D2, PGR, CSMD3, ABCB1, CLEC11A, AQP9, ZNF750, RNF157, TP63, ACKR2, SKIDA1, POTEF, SLC43A2, HOXD1, PCDHGB1, ADAM19, ZNF729, HMGCR, CLDN6, KBTBD12, ZYG11A, GATA5, S100A6, MAGEA4, SIX1, SHANK1, SIAH3, CPAMD8, LONRF2, PROM1, CCL28, FAM169A, RUBCNL, AK1, TCF7L1, APOE, TMPRSS13
